Paper: PMC6099184
Source: Rummagene, which extracts columns of genes from supplementary tables. Genes are given as human symbols even where the study used another organism, and not in the table's order.

Column: Data_Sheet_1.docx-2-Gene_symbol
Caption: assay threshold was determined by averaging the percent methylation at 4 sites in exon **1**  Click here for additional data file
Genes (51): PTX3, CD4, PIK3CA, ANXA1, MDM4, MET, CD163, IL6, CCL22, MSR1, SDHA, GPNMB, STAT5A, MGMT, ARG1, PDPN, PLP1, AKT3, IPO8, CD68, MLH1, CCL2, CCND2, TP53, AQP1, NOTCH1, EMP3, GAPDH, CD80, NOTCH3, CCN2, MSH2, CDK6, NDRG1, S100A8, SERPING1, TIMP1, APEX1, CXCL8, PIK3R1, HMBS, MSH6, KLRC1, IGFBP2, PARP1, LTBP1, CCL5, S100A9, TBP, PTPN13, PMS2
